Paper: PMC3464294
Source: Rummagene, which extracts columns of genes from supplementary tables. Genes are given as human symbols even where the study used another organism, and not in the table's order.

Column: pone.0046609.s004.xls-supplemental_file_2-GENE_SYMBOL
Caption: List of proteins topologically relevant to genes up-regulated in HEY A8 cells. Topologically relevant proteins (represented by 1199 official gene symbols) were identified by topological significance analysis (p<0.01).(XLS)  Click here for additional data file
Genes (707): CSK, PAX8, INSRR, CAPZB, C1QB, SH2B1, HMGN1, CD44, XRCC6, WWOX, MCHR1, DAG1, DLL1, CCNB1, ITGA8, MTOR, NME2, MAP3K3, PTPN13, DAPK1, CHEK1, CCND3, FOXM1, CTSH, CPEB1, CUX1, EMCN, MNDA, SELE, DOCK2, PTPRE, PXN, S100B, FYN, TRRAP, TIMP1, LAMA3, PRKD1, NF1, TSC1, HLA-C, USP5, MC4R, IL13, ONECUT1, NR3C1, RAD21, LEPR, USP10, HDAC2, TAGLN, DOCK4, ATP1A1, CCL14, ATAD2, PSMA7, HSPA1A, BCL2L1, MMP19, STAT1, NFATC4, GATA4, BTC, PPP3R2, RASGRF1, C4BPA, DOCK1, DCTN1, EEF1A1, H2AZ1, ROCK2, IL13RA1, BUB1, AVPR1A, ILK, SMAD2, BAX, RHOB, PML, LYN, ATR, ITGB2, FZR1, CCR5, TTN, MAGI3, RIPK1, ARRB1, GSK3B, TRADD, VDR, YWHAG, TNNI3, MYO5B, RB1, MYC, ACVR2B, CSF2RA, MMP26, CCL15, GRIN2D, MMP3, ACTB, WAS, PPP2CA, CYCS, BIRC5, STAT5A, FGF8, CSNK1E, ESPL1, ELK3, CNBP, GIPR, SND1, HLA-E, ZFHX3, IL6ST, ITGA9, TCP1, MRTFB, FCGR2C, PADI4, CTBP2, HLA-A, KDR, NPAT, HOXA10, KLRC2, YES1, KIR3DS1, GABBR1, PLAU, RAB11FIP3, PARK7, ITK, TCF7, NOD2, RUVBL2, MAPK3, MVP, NCOA3, MAML1, PTPRK, STMN3, IGFBP5, SYVN1, CILK1, PPARA, E4F1, EBF3, TGFB2, SUMO3, RORB, OPN1LW, MAPKAPK2, NCOA1, PAX4, GNG13, TGFBRAP1, RAF1, F7, CRYAB, CHRM3, KAT2A, DUSP3, ARNT, MAPK8IP1, MAP3K5, NHERF1, HCRTR2, TEK, RAB7A, ITGA10, CTNNB1, ANKRD2, GNG11, ZNF461, OAS1, LAMA5, HLA-B, APOE, ZFPM1, TGFB1, ARID4A, TRIM5, TGFB3, MAPK1, PAX3, PRKACA, GRIA1, CENPF, ITSN1, PLXNA1, DPP4, C4BPB, RACK1, TRAF3, HSPA1B, IL4, ELAVL1, UBB, IL22RA1, TRHR, FEN1, NDN, ELK4, MAPKAPK5, PDCD4, KIT, GDF11, NR5A2, NCOA5, EIF2S1, TGFA, CXCL8, HSP90AB1, ITGA1, OPRM1, C1QC, PPP1CB, BRD2, GNAI3, REN, CTSB, TLN1, FASLG, RTN4R, APP, MAP1B, PLAT, PTMA, MYCBP, MESP1, PCBP2, IKBKE, CCND2, NLRC4, KALRN, ADRA1A, PLIN3, HDAC3, HBP1, ZFP36, PRDX1, GNB1, PTCH2, KLF3, ALPI, ID2, TAF6, TNF, SRGAP1, KLRD1, CUL1, KLK7, HTRA2, CYTH2, SPP1, CARD8, HOXB4, SIN3A, ANXA2, DVL1, NEFL, JUP, CCKBR, MAP3K20, MAPK13, RCOR1, VAV1, TIAM2, SNX9, PPP1R17, USP14, RPH3A, MXI1, CHEK2, SMARCA4, MUC1, PIK3R3, HSPA8, RBL2, MAPK10, SMARCB1, TJP2, FANCA, NOTCH4, TFAP2A, CDKN2A, TRIM21, BDKRB2, HLA-G, SERPINF2, BCL2L11, CXCR2, AREG, VRK1, CEACAM1, DNM2, CASP2, RGS14, DDIT3, VCAN, HTR1A, CTCF, XIAP, RAG1, DDB2, EDNRA, MAP3K14, LILRB2, FBXW7, POU4F1, IGF1R, SP7, RAB9A, ZNF217, TMSB4X, ATM, SDC2, ITGA5, RB1CC1, TMPO, DNAJC3, SMAD1, CEBPE, IRF3, ITGA11, NPFFR2, CARD11, VAV2, SCAP, CEBPA, APBB1, OS9, PI4KB, ITGA3, PFDN5, TRIM27, IGFBP1, FBXO4, INS-IGF2, CDKN1C, ACTG1, LAMC2, OXT, PPP2R5A, UBE2G2, BTG3, ETV3, PER2, CUL4B, EP300, INSR, MFN2, CXCR4, UBE2N, DES, FLNA, PLAGL1, YWHAE, DLL4, BCL6, S1PR1, ADAM33, PSME3, GTSE1, NDC80, NFKBIA, ROBO1, FABP4, CCL13, ADAP1, MYCN, YWHAB, IRF5, FKBP8, LCK, ARHGAP35, PRDM5, CDCA7L, SH3D19, E2F3, RPN1, ZBTB16, PABPC1, TCF20, MMP11, F2R, PPARG, IFNAR2, PCDHA1, MAGI2, HUWE1, HBEGF, ADAM10, NQO2, ACAN, TRIM28, ASCL2, PA2G4, TNFRSF8, MAZ, PRDM1, HDAC4, CRX, SP4, NOTCH3, FOS, INS, IFNB1, COL1A1, GNAO1, PRPF6, PPP2R1A, CHUK, EPHA2, TNFRSF10A, GAPDH, TAF9, STAT6, TNFRSF1A, ROCK1, RAP1A, MYOG, TLR7, GNAZ, NEB, ZBTB33, KIR2DL3, HDAC5, KLK5, PIK3R2, IRS1, CCL22, SSTR5, ABCA1, RALGDS, TNC, ITGA2, CEBPB, PTK2B, KIF1A, ELAVL3, CD2AP, MCF2, MDM4, NKD2, CSNK1D, PPM1A, DVL3, RHOG, VAV3, CRHR2, FZD4, CD40, CXCL2, SELL, GSK3A, NFIC, CTCFL, HNRNPD, LY6G5B, HOXA9, ARHGEF4, UBTF, DVL2, MSX2, ZNF148, GTF2H1, WNT3A, PRKCB, C3, ARID1A, RBBP9, MAPRE3, ITGB4, CCND1, CSNK2B, AGER, BANP, PSMG1, CCL3, FARP2, CXCL12, EPHA7, NRP1, NPY, ACTA1, SETD1A, E2F1, BMP6, BIRC3, NOS1, VEGFA, AKAP13, CD209, CAMP, UBE2E1, CLIP1, MAX, CD8B, GRB2, PRMT3, C3AR1, SRSF3, CALR, RET, GRIN1, TBL1XR1, SKP1, SMARCC1, IGF2, PRKCD, NR4A2, PKN1, RXRA, IFNAR1, UHRF2, COL4A3, DOCK7, CAPN1, CLTA, HIF1A, TRIB2, MCF2L, SOS1, GRK2, CDKN1A, FRAT1, HLA-DRA, BMX, HSP90AA1, RYBP, CRTC2, NRG1, DLC1, PRTN3, ABL1, PRLR, G3BP1, RAB2A, ATXN1, KLKB1, NFKB2, MSI1, INPPL1, MAD1L1, GZMB, RGS9, RAB1A, ARHGAP5, CFL1, PLXNB1, TLR1, BNIP1, TIRAP, IRF4, MERTK, COL3A1, CDKN2C, CDKN2D, ACVR1C, DMAP1, ZBTB17, KCNMA1, PRKAA1, MAGEA2B, YY1, LRP8, IL18, MMP8, PTPN2, TLR2, RNF14, PTPN6, NCOR1, OPRL1, PRKAR2A, GFI1, ECT2, PPP2CB, SPATA13, KAT2B, CHL1, DRD2, MIF, ERO1A, ETS1, ARHGEF25, LILRB1, FUBP1, CCL3L1, MXD1, POLR2A, CDH1, SOD1, TOPBP1, MYRIP, SCGB1A1, CCR1, DNMT3A, ACVR1B, IGF2BP1, AXIN1, IL4R, TRAF6, BRCA1, TLN2, ELMO1, MED12, CAV3, GNAQ, SOS2, LRP5, COPS2, CLCF1, NFKB1, PIK3CA, AIRE, LEP, PLK1, GNGT1, NFYB, C5AR2, PRSS1, CDK9, OSTM1, KIR2DL1, CLTC, DRD3, CCL3L3, RABEP1, MYD88, TNK2, S100A8, MYO5A, KIR2DL4, CTSS, NME1-NME2, MSTN, TP73, INHBA, DAXX, IRF8, PTGS2, PTK2, BID, FGA, CSE1L, NKX3-1, TNFRSF12A, YWHAZ, HNRNPUL1, LRP6, UBE2A, PIK3CD, BMPR1A, KPNA2, ZNF281, GNA11, ATP6AP2, CRHR1, CCL5, ITGB3, HOXA5, KIR2DL2, TRAF5, BBC3, JAK1, PPM1D, PTPN11, CDKN1B, RAB13, PELI3, PI3, NOS2, RIPK2, PTTG1, SPDYA, EIF2AK2, CYBA, CSNK2A3, BCL2, COL2A1, NTRK2, RCHY1, NTRK1, BACE1, ELANE, AURKA, NBN, CD63, RPTOR, GIT2, PRKCI, MEFV, CLOCK, VRK2, SMAD3, DDX5, SPOCK3, HMGB2, APC, DCC, S100A9

Column: pone.0046609.s003.xls-annotated_features-Gene_Name; pone.0046609.s003.xls-annotated_features-Gene_Symbol; pone.0046609.s003.xls-all_features-Gene_Name; pone.0046609.s003.xls-all_features-Gene_Symbol
Caption: Results of differential expression analysis by Significance Analysis of Microarrays (SAM). Using Significance Analysis of Microarrays (SAM), 3,641 differentially expressed features were identified between HEY A8 and HEY cell lines (FDR = 1.1% and |FC|≥1.5). 1,258 genes were up-regulated and 1,272 genes were down-regulated.(XLS)  Click here for additional data file
Genes (2369): ABCB10, UQCRFS1, GGH, MYBL1, CCNC, NME7, IFITM1, FNDC3A, MMP16, TRAM1, UAP1L1, MNS1, ZNF521, POLI, UBXN1, ECHDC1, QKI, DDX39A, ZMAT1, ANKRD10, AHCTF1, SHANK2, IL31RA, DRC9, DNAJB9, TFPI, GPAM, XPO5, CDC123, UBE2L3, RAP2C, ADAT2, PFN1, PAPSS2, KIF4A, LAMA4, PCOLCE, PDE4B, PLAC8, FMNL2, SLC26A2, ERGIC3, FSAF1, TNS1, AFF3, SLC39A13, GOT2, LRMDA, ARPC5, GTF2H5, EFNB2, TTC17, SLC35G1, GOSR2, SIAH1, NOP16, SNRNP25, GLO1, DIAPH3, FAM110B, DCAF8, TRAP1, TEAD1, TRPC1, PTGR1, LEPR, RNF6, GSAP, GINS4, RBFOX3, LRATD2, NSD2, DNM1L, UHRF2, TGFBR2, GDF15, IL6, NKIRAS1, VPS8, RSAD1, IGF1R, CTH, LAMB1, TPD52, SH3BGRL, OIP5, BAZ2B, SIK3, HJURP, HMGN3, SRSF10, PPHLN1, C8orf82, CBX5, MCCC2, STK17B, SALL1, SRGAP2C, NUP88, RASSF8, STMN3, ZSCAN18, PGAM1, GLT8D2, CCT2, ZNF24, C1QTNF1, LPP, ADGRL1, PRPF4, TUBGCP4, RASGEF1A, JUND, CSGALNACT2, IGFBP4, DHX30, C11orf58, ASH1L, HYLS1, MZT1, PSMC1, KIAA1671, CDKN3, PRSS3, CYB561, TET2, PTTG1, PEX13, DIDO1, USP31, TIMM23, NOLC1, IL18, KIFBP, CLDN11, TPP1, NSMCE4A, ANTXR1, NATD1, HIPK2, ELOA, ALG10, TIPRL, GJA1, LIFR, NCEH1, MYCBP2, DDIT4, KPNA4, RPL22, PDXK, SHTN1, CALU, CERS6, PHF11, KISS1, NR2C2, LBH, GTPBP4, ZMAT3, CTSC, DYNC1LI1, CHIC1, AGPAT5, ZNF217, TNRC6B, TFPI2, CORO2B, ATP10D, WDR26, UBA5, RABIF, FBXO25, GFPT2, ALG8, FGD4, PCCB, UAP1, PRDX5, DEPDC7, EMILIN3, HDAC2, RTN4IP1, CDCA2, FHL2, KMT2E, SMC2, ASXL1, ZNF532, IRAK2, RBPJ, DIS3L, SLC38A2, TRIO, URI1, LIMCH1, LRR1, RABL3, FOXM1, GLS, CBR1, CBFA2T2, PREX1, STK10, WWC1, JARID2, HNRNPDL, HAT1, BOLA3, VGLL3, C12orf75, PSMA5, ZBTB34, ZNF594, MTHFD1L, IER2, ZNF451, DNTTIP2, APOBEC3B, PDCD2, ARHGAP29, YKT6, HOXC6, GALT, PTPN22, EIF2AK2, EBNA1BP2, TSR2, EPG5, PSMD14, UVSSA, TAF1D, TROAP, ENOPH1, ANO6, NIPAL2, ITGB1BP1, RRM2, TGIF1, CYB5B, LTBP2, AK3, METAP2, SLC40A1, TMEM192, ITGB2, RIOX1, TWIST2, RPL31, LEPROT, NFKBIA, EGLN1, EIF5A, FKBP3, SLU7, NMU, ZNF12, PLAT, SULF2, MCTP1, RSL1D1, VMA22, SNN, ZNF226, COA7, TOMM40, ALG6, PTP4A2, CTNNA1, TCF12, SETD3, SMTN, GNB1, BOP1, PRKDC, BCHE, RBCK1, ANXA4, COG6, VAMP4, ORC5, UBE2C, ANKRA2, HDAC5, MID1, EPS8L2, TYW2, GAN, AGPS, INTS13, CEP104, GPN3, TRIM4, RCBTB1, PNPLA8, NDUFA12, POLR1B, TUBB2A, METTL8, RFC4, CDK12, C1RL, ATP2B1, VPS26C, GRN, GNG12, TACC3, AFAP1L1, AURKA, ALOX5AP, LRRC37A2, SLIRP, CAD, ZNF677, CHCHD7, KLHL24, PHC2, UBE2I, RAI14, INTS9, YES1, PDCD2L, ZNF304, SND1, ABHD2, TGFB1I1, FBXO3, RGS4, TIMP2, KNL1, DONSON, TPRG1L, OSBPL3, MANEA, MKI67, WWOX, HSPA4L, TRAK2, PTCD3, PAK2, SPRY2, ZBTB10, FAIM, FEN1, AP3S2, IER5L, CTPS1, PGM3, DDIAS, PRCD, SIX1, SYNCRIP, IGFN1, IGFBP2, RAB27A, TES, NUP155, AMPD3, APP, MAP1LC3B, VEPH1, RARRES1, ABCG1, FZD6, UTP11, SLAIN1, ARL4C, KIF18B, C1QBP, MKRN1, CLEC11A, TMX1, CCNB2, TCEAL4, MAT2A, MAK16, LIN7C, PHACTR2, ITGAE, SPATA18, TLE1, METTL21A, SLC1A1, RPP40, SRM, SHISA9, PNN, SIDT2, ARHGAP23, CDC20, TGM2, C12orf60, GART, IFT43, TMCC1, ETV6, PABIR2, ORAI3, ALDH5A1, ZNF561, DRAM2, SEC31A, MGAT4B, CARS1, LAMC1, TFDP2, SAP30, CADM1, UNK, RYBP, ARHGEF12, ARL8B, SPC25, EDNRA, CENPI, TIMP1, SVIP, THRB, VAT1, SH3RF3, WLS, CTBS, GYG1, TRIM14, DNA2, HNRNPC, HSD17B7, CNEP1R1, LONP2, DTX3L, KLHL26, GABARAPL1, SERINC3, PLK1, CCNG2, CKAP2, PSPC1, FOXL2, TNC, CYFIP2, MRPS9, MYO1D, CDC7, VEZF1, PLPP3, BID, PRDX2, BNIP3, TDG, SNAPC1, TMEM167A, NUP35, TRIB3, BACH1, TIMM8B, RNF38, PDE4DIP, PRIM2, IFITM2, F2RL1, TMEFF1, SUPT16H, NCAPD2, RPF2, DDHD1, GLRX2, PRR16, MTREX, HIPK3, RRP36, TRIM59, TMED10, BARD1, COL12A1, NBPF10, GDA, DYNC1H1, RPL36, PGM2, SCARB1, BUB3, DHFR, TMEM243, FDFT1, TRIB1, DVL3, AKAP19, VIM, TMEM134, TOPORS, CCDC88C, UBE2Q1, GATAD2B, FAM199X, MLKL, TMEM9, AUTS2, DHCR24, APLP2, ACSL1, HOXB7, RECQL, H6PD, TAPBP, TFRC, GEM, BHLHE40, KLF11, IFT25, CHMP5, SET, ZNF585A, PLA2G4A, ERCC1, CCDC80, EIF1B, FAABTP, DPYSL2, KANSL1, MMAB, NUSAP1, IMPA2, DCPH1, FOXK1, STK38, PSMB4, RGS2, SAE1, MGST1, DNAJC9, DCUN1D5, NOP2, CD44, GSPT2, UBE3B, EPHB1, ATXN3, TNF, TFE3, RAD54B, TTC28, NID1, LARP4, JPT1, GPR160, KIF11, NADK, FAM50A, TXNIP, SPOCK1, RRAS2, RAB13, TOR3A, KCTD14, ARMCX3, FBXO33, UQCRQ, IL13RA2, PSMA3, FBXL2, NUP37, ANGEL2, RPA3, ZWINT, CNIH4, POLR1D, PLCE1, SNRPA1, SNAP23, SREK1, PLXNA1, TSG101, IFITM3, WSB1, P4HTM, ATM, MTF2, ARHGDIB, FGD6, SOX6, NUDCD2, SEH1L, WIPI1, SERPINH1, ZRANB2, OPTN, CHRNB1, ZNF148, AMOTL2, BMP2K, SRSF11, PNPT1, CLN8, TSC22D1, ZNF395, SNRPC, VDR, EGR1, AIFM2, RGS20, FAR2, SAT2, PHLDA1, DUT, TDP1, AMFR, RIN2, UNC50, GSTA4, SRPX, AIRIM, CMTM7, ATXN1, SLC67A1, MIMS2, UFM1, FOXRED1, NRG1, RNFT2, GPI, CCNA1, C4orf46, PRPF38A, DEPDC1B, TIMP4, COL6A1, CSRP2, NEO1, CCNB1IP1, AURKB, FIRRM, FAM13B, ALDH1L2, SLC3A2, HOXA1, RFFL, SPTLC2, TP53INP1, TNFRSF21, BORCS7, ECT2, CAND1, KLF12, HMGCR, SLC44A1, MAGOHB, SMG6, IFI16, MICOS10, TMEM98, SF3B1, CAMK2D, ITCH, ARSG, IQGAP3, GRK3, DHX33, GTSE1, EED, TRPM7, KCTD12, NAP1L2, BACH2, SLF1, BEX4, NPC2, NUP58, UCP2, SMC4, NRDC, VANGL1, SPARC, MKNK2, F3, RPL34, TAF1A, CISD1, ENAH, GLIS2, MALT1, RAB35, CTSB, KNSTRN, CCDC125, HASPIN, PDGFA, TOE1, NDFIP2, CIRBP, ZDHHC3, BRAF, TAF11, MOSMO, SLC39A8, BLMH, SRSF8, COL4A5, WDR19, CLTA, SKAP2, WDR45, PSMB9, LIMS1, TNKS, MTMR2, COQ2, POLR1G, TYW3, PHETA2, FABP5, ITGA3, ZXDB, KCTD18, BAG2, NOL11, CCNY, TAB3, MPHOSPH9, TOP2A, USP1, MLLT11, TM4SF18, SLC9D1, FGF13, C8orf33, MTMR6, SRSF4, RUFY1, TIMM17A, CALCOCO2, SNX1, SEPHS1, ACER3, DYM, C2orf69, ANXA5, SLC29A1, ATG12, ASNS, IRF2, TRPS1, RLIG1, CHD9, MATN2, TRIM2, CDH2, MCUB, DOCK4, RUNX3, VAPB, CMC2, DDX46, KSR1, F11R, MDM4, IGFBP7, ARHGAP35, ADAM12, PARVA, DZIP1, HNRNPA2B1, SIRT6, CREBRF, CDC45, GALNT12, COG2, SACK1D, SLC2A1, CEP78, C11orf68, MXRA7, PRTG, ZNF300, ANAPC5, EIF2S1, EFNA1, VTA1, SYF2, SGK1, RNF213, LGALSL, COL1A1, MDC1, NUDCD1, PIP4P2, BORA, TAF5, GDPD1, H1-0, AIDA, MRM3, ASCC1, GLIPR1, DKK3, BMP2, DTL, PCBD2, ARHGAP5, CASP4, RBM39, DLST, CDC6, GOLGA8B, NCOA2, BET1L, OSCAR, NDRG1, IFI44, LANCL2, DTNA, NR2F2, BNIP2, PDLIM5, CHORDC1, SCLT1, C2orf76, HHEX, POP1, ANAPC7, PYGB, RIDA, RACGAP1, RUFY2, IFFO1, GAS2L3, INPP4B, CDC25C, SNTB2, MAGOH, HSPBAP1, ACAT2, ATP2C1, TDRKH, CD47, SASH1, SPRED1, DPY19L4, CHD6, NCAPG, LTBP3, MAP3K2, PABPC4L, SFSWAP, UBAP2L, ATF4, PAPOLA, UBE2V2, LRRC20, PTPRM, RNF26, ASAP2, ATP2A2, SHFL, CCDC14, CRBN, YWHAE, PRIM1, TOB1, FGFR1OP2, DLAT, R3HDM2, SORBS1, IGFBP3, SOX9, APPBP2, GABBR2, MTCL1, EPHX4, SKP2, ANKRD29, KANK2, ZDHHC2, CARD19, PABPC4, STX1A, MAN2A1, TEX30, GNG11, AKR1C1, TIPARP, RMP64, SLC35D2, EFEMP1, UNG, DSCC1, CHPT1, CLIC4, MYO5A, NMT1, PARP14, HMGB2, GPX3, ABCE1, LBR, TGFBR3, NRAS, PFKFB3, ZHX3, HS1BP3, RUFY3, INHBA, MTIF3, SPG21, HBP1, ARHGAP19, ZWILCH, MON1B, TRPV2, SNRPE, PSMD11, LAMC2, PLK4, MAML2, CABLES2, WDR48, DAPK1, PSAT1, APOOL, NAE1, KITLG, CASP1, S100A11, ATG7, CD274, DDR1, UXS1, TRIM66, NR1D2, TRIM44, DOCK1, SEL1L3, KDELR1, STX6, CENPN, MRPS18B, COX15, SOD2, SIGLEC15, WIPF1, LLPH, PLAU, ESPL1, KLHL42, ARL6IP1, L2HGDH, CPSF2, NEMP1, NUP214, TMEM44, TTI2, CFL2, ZNF83, MRPL39, LIX1L, TSLIG3A, SLC35F3, B3GALNT1, MYADM, GPR37, LPIN2, TMSB15B, SOX4, HK2, TUBA1B, UCK2, TMEM158, CHMP4B, MXI1, EAF1, SLC6A15, WDR20, ZNF627, SMIM14, SH3GLB1, OSBPL8, TLE4, ARHGEF2, PNKD, ADCY7, ZFX, S1PR1, CPEB2, RBBP4, PKD2, DOCK11, FAM89A, SPATA20, HERPUD2, MGST3, COG3, LAMTOR3, ENC1, ELAC2, DNAJC4, MTMR4, TPM1, ARLN, CENPA, VCF2, CD63, NUFIP2, CSE1L, SPATA2, OSBPL9, CALM3, ACP1, MTERF3, SEC31B, OGT, RB1CC1, TTK, DSP, UTP4, DLG1, NLN, CAPG, DNAJC24, ATF7IP, TUBB4B, SAMD5, SIX5, ICAM2, AMIGO2, EEF1A1, COQ3, SRSF3, PSME1, SERPINB2, WBP2, IQGAP1, CAVIN1, BCL6, ATL3, CTDSPL2, WDHD1, DKK2, NANOS1, TTC13, INTS7, KCTD9, PSMD12, MBNL2, SH3BGRL3, RBMXL1, CDKN2C, SNRPG, ARHGAP30, AIG1, MAFF, MRPS16, DHPS, ICAM1, TAS2R14, PIGK, RAD51D, ZW10, CDK6, BHLHE41, FOXD1, GCLM, GRB10, SERPINE1, UBXN6, IFNGR2, TSHZ1, UBE2S, COL5A2, GATA6, KRCC1, VDAC3, MTMR3, ATP2B4, ERLIN1, LIPE, ZNF827, SH3BP4, GOLGB1, GRHL1, PPIL1, ZNF277, POPDC3, ERO1A, FAF1, ATP9A, SERBP1, RILPL1, HOXA5, TRIAP1, LARP6, EPB41L4A, BRI3, RCC1, CD2AP, GK5, XIAP, GTF2H2, GEMIN6, DDX47, ACAT1, MEF2A, GSK3B, MRPL13, AEBP1, APCDD1L, MVP, PHC3, RCBTB2, NUDT5, SPP1, UBE2T, ADORA2B, PTPRG, PNP, RFTN1, DNAJC19, ITGB3, ORC6, NFKBIZ, ENY2, WDR5, TK1, MBOAT7, SORT1, LSM6, FPGT, RETREG2, MRPL47, KLC1, ZFHX3, CHST11, SLC39A11, LRP10, BOLA1, ERFE, COMMD7, KCNK3, UBR7, SCG5, PPM1A, UHMK1, FLVCR1, LRRC17, FBXO28, SPAG9, CAST, LITAF, SLC17A5, EPHA4, TMEM69, U2SURP, NUP107, CCDC150, DHRS3, SCRN1, CLN5, NUF2, ARL5A, RAPGEF6, PSMB6, CCNT2, PTBP2, AKAP12, FAM120A, KIAA0232, MSL1, SCD, IRS1, GFPT1, CAV1, CHD2, ADGRG1, LHFPL2, CCT5, LRRC40, PRKCA, ARL4A, FSTL1, TTC4, NLGN1, RAD51AP1, TXNL1, IKBIP, YOD1, USP24, PROS1, MAP4, TRIM13, FUS, BRIX1, MECOM, PHF19, JUN, ZNF100, JUNB, NOL4L, SLC35D1, FN1, SAMD8, FGF1, RSF1, TSPAN4, NUDCD3, TIA1, MCAM, SCRN2, PARPBP, OGG1, ZNF623, CHSY3, MKX, INSC, NNT, NOPCHAP1, PFDN1, MEX3D, DCBLD2, CACNA2D4, LAMP2, ALDH1A3, HEATR5A, BMPR2, ANKRD36, PREPL, SFN, PRKAR2A, POLE3, ANK3, LMNB2, SDAD1, POP4, MLPH, ATP1B3, DAAM1, GSDME, SLC25A6, LY96, BCLAF1, CCBE1, MPDZ, IGDCC4, GMPS, CC2D2A, ATP11B, PDPN, PAX8, CEP55, KIFC2, DCLRE1B, CYSTM1, MRE11, PCGF2, LGMN, VPS28, CSF3, ZNF280D, MED11, KPNA2, ABLIM1, H2AZ2, GATAD2A, HYCC1, TSC22D3, LMNB1, ARF3, COL4A2, CEP57L1, EXO1, VTI1A, HMGB3, KLHL28, LAMA5, OCRL, GINS3, CD59, NUP133, FTH1, ADA, CACNA1A, ZNF573, EIF4EBP1, CENPL, DHRS1, KLF4, FZD7, WASF3, SKA3, MIS18A, BBX, GPX4, CREB5, RBM8A, MLLT6, RNLS, PCLAF, CORO1C, ADARB1, SLC35A4, PPP1CB, ITGA6, GAS2L1, MCM6, PRKCZ, PRMT5, MME, ORC1, GOLGA8A, ZXDC, GMFB, KIAA0586, TPGS2, C12orf56, ZNF791, PEX3, TPBG, CPQ, B3GNT5, FAM117A, DIPK1A, FNIP1, GGCT, FNDC3B, PRXL2C, RIOK1, FAM114A2, PAG1, ZMYM6, ENOSF1, EVC, STX3, ZSCAN5A, MRPL37, PHF21A, BTG1, CDCP1, PTPRN2, MCM3, CDC50A, CCDC169, CRACR2A, LRBA, TRIB2, BZW2, MAPKAP1, APEX2, DEPDC1, FAM217B, TIMELESS, SLC25A46, ECHDC3, RPL28, SRRT, KLHL7, CLDN12, FBLN5, LOXL2, GCA, TRNP1, SSX2IP, KLHL18, THBD, TSFM, CETN3, EPOR, NFIB, RAB18, SLC38A1, FAT4, NAV3, RHOF, BEX5, KPNA1, PARP1, TFDP1, TNFAIP6, VEGFA, AAMDC, UBE2R2, DDIT4L, PAQR8, SAV1, ARHGEF26, G2E3, CHAC2, TBC1D31, ATP8B2, PRDX3, SAT1, SCARB2, SAPCD2, GPX8, SCP2, AHNAK, PHTF1, EPAS1, TMEM200A, SPAG5, ITGB5, CBS, IQCK, NCOA3, UBE2H, USP25, MIB1, SERF2, CEBPB, CSTPP1, UBL3, RBL2, PLS1, UBE2D1, WDR3, PYY, TMEM14B, DR1, POLR2D, EEF1AKMT2, CA13, DEK, BZW1, TMEM74, GPSM2, RBM4, RFK, DIP2C, PFKP, ACOT13, CBR3, TNFAIP8, NRIP1, PEX19, FBLIM1, CTHRC1, NEDD4L, ID1, AMBRA1, PSMC2, TXNDC17, NUP93, OGFRL1, TMBIM6, ADD2, ZEB2, TUBB6, PACC1, KIAA1549L, RABGAP1, STUB1, SPECC1, GLMN, NDUFAF4, GEMIN4, TBX3, CENPM, CHML, WDR33, ELOVL6, QPCT, SKA2, SPNS2, RPUSD3, KLHDC10, NIPBL, FNBP1L, TUBG1, SWAP70, SLC16A1, HSPD1, ITPR3, TM4SF1, EVI5, NF1, FOXO1, FOXJ3, EIF1, NCBP3, ME1, TMEM268, MTHFD1, HBEGF, ETS1, ZBED8, IRF7, NT5E, ZNF805, MTHFD2L, RPS15A, STX4, SLCO4A1, GSPT1, HSPA1A, DNAJB14, CARNMT1, ABCA1, SCAF11, TNPO1, SNRPD3, RPS6KA2, TIMCC, DTYMK, ATF6, THSD4, MORC4, CHMP1B, HAUS1, IL32, MACIR, FAM229B, RABEP1, HPRT1, MYBL2, TRAPPC2, P3H1, UBE2N, NF2, PTK7, PRSS23, MAMDC2, SOX17, PKIA, RAB11A, PARD3B, HIF1A, SEC62, SNAI2, IDH2, CDC42BPA, SEC11A, SLC2A3, RAMAC, HSP90AB1, FLCN, EEF2K, MYCBP, ELL2, CEP43, JDP2, RNF115, ZNF362, PARP11, NBEA, HMGN5, GLRX5, LZTFL1, C9orf40, PAIP2, CAMLG, COMT, CUL4B, C9orf72, ARFGAP3, UBXN4, RUVBL2, RANBP1, E2F7, CDC73, CDC42EP5, CUTC, STAG1, TEP1, MTFR1, XRCC4, MEST, LRP8, SEC24A, VRK1, GNL1, CYP26B1, HS3ST1, PARD6B, TTF2, UQCR10, CHAC1, NCAPH, YIPF4, RAB22A, NOX4, MVB12A, H4C3, AGTR1, CCND1, NIBAN2, ACTR1A, FKBP5, HSPE1, TMEM106B, ASPM, PTK6, RPL38, PITRM1, ARHGAP32, LRRC8C, IPO11, IL1B, CD9, TCEA3, DERA, RBMS2, SH3YL1, PTBP3, STX16, MFAP2, PRDX1, IL1RAP, ANXA6, BET1, DENND4C, MACF1, CREG1, UTP15, UBQLN2, PHYKPL, PMEPA1, SQLE, CD109, ANP32E, DRP2, CHEK1, PELI1, MSI2, PCNX1, RPL23, TBL1XR1, BBS1, HSPA13, PNMA2, FBXO5, ISOC1, TNFAIP3, KIAA1549, SEC63, ULK4, CDC25A, BPNT2, AJAP1, RILPL2, CCDC92, JMY, MECP2, PHLDA2, SPART, RORA, AMD1, NCBP1, IFT54, TUBA1A, PRKAA2, C3orf70, FBXO9, MYO6, LDHA, PCGF5, C5orf34, PRPSAP2, ROBO4, MYEOV, ABCD3, FAH, EXOSC6, XBP1, SPDL1, SLC25A37, ITGB3BP, SIRPB1, SCFD1, QRSL1, KCTD3, TM2D1, WARS1, AIMP2, FBXL13, BAMBI, NASP, SSR1, HSD17B4, RNF168, C6orf136, SH3PXD2B, PRXL2A, MCFD2, COX20, PPFIBP1, OXCT1, C2orf68, GSR, HERPUD1, PXMP2, PLEKHA2, RPAP3, PCDHB16, ST3GAL1, NAB1, NEXN, PNO1, GNB4, SAR1A, NIP7, HMGN2, ZNF232, AIFM1, CCPG1, UACA, CDH4, RHOQ, DLGAP5, BIRC5, NUDT21, RBM14, TMEM71, TSR1, STK26, G3BP1, VPS13B, PLAAT3, RFC3, DIPK2A, NRBP2, CSNK1D, RNASE4, ELP5, HSPA14, SPTSSA, PCK2, MRPL50, PRNP, DUSP28, SPATS2, CHCHD4, CXCL1, TRIOBP, TCFL5, WDR36, EIF2B3, SFXN4, EXT2, C2CD5, H2AX, SBF2, SQSTM1, PELI2, UST, KLHL5, MMD, CKLF, CTNND1, KLF3, CAB39L, CST3, ALG13, ALDH7A1, FHL1, TUBA4A, TIMM10B, CLDN1, DDX5, HIBADH, ST13, GPR17, BUB1B, NDUFC2, MSH2, ZNF275, SLC41A3, KIF14, RPL37, CDK1, ANLN, SIPA1L1, CCDC183, RECK, GEMIN5, PLAG1, BAZ1A, PAPOLG, CLCN3, TBCE, GPRC5A, IL7, CACYBP, HOMER1, IGBP1, CA2, CFAP251, IRF9, PHF14, MAD2L1, UCHL5, POGLUT1, SEC24D, SIK1, CRYL1, ATG13, CYLD, PRKAR2B, HP1BP3, MAVS, BIK, STIL, HNRNPD, LHFPL6, PAWR, ACOX1, SSPN, SLC35G2, GALNT10, TRIM22, GUF1, ACO1, POLR3G, EEIG1, MATR3, MCM4, PSIP1, MINK1, NDUFA9, KIF22, CHFR, KIF2C, STAT2, RSL24D1, OGDH, ID3, TPM3, PRMT6, IPO5, CCNE2, S100A6, GNAI3, SYNE3, CDKN1C, PWP1, XTBD1, OGA, GALNT2, TUBA1C, EXOC4, LSM5, THBS1, HMGA1, RGS7, SRR, ATR, USP15, LRRIQ3, BUB1, PREP, ITM2B, FRMD4B, CYBRD1, UTP14C, ETNK1, NDC1, EZR, BCL2A1, PLPP5, JAG1, NAV2, PGRMC2, AKR1C3, ZNF558, ELAPOR1, NAMPT, MCM10, MOCS2, PPP1R15A, DNAJA2, EXOSC2, IL1A, MCC, STK39, CNOT9, ERC2, WIPF2, NMT2, USP47, VPS13C, VAPA, PRKCE, TCF19, PBK, LMO4, ZNF333, BAIAP2L1, VPS36, GNPNAT1, RAD51C, LAMB3, SHCBP1, STMN1, MTSS1, MNT, TIMP3, ZBTB47, MTR, MBD5, PMP22, POP5, ZNF785, RCN1, TNS3, KLHL8, PTCD2, RPS6KA3, COMMD6, RPL39L, PARP2, CMPK1, AKR1C2, SH3BP5, AZI2, COLEC10, HECW2, MIS18BP1, SAR1B, TMEM237, GPNMB, KIF23, PDE4D, ZNF581, VGLL4, DERL2, N4BP1, ADIRF, PDSS1, NPEPL1, CNRIP1, CCDC85C, RFC5, VPS41, PARP8, MELTF, GMCL1, SLC22A15, DIAPH2, RRAGD, CIT, DUSP6, GABARAP, LYAR, LAPTM5, APBB2, WEE1, TOX2, E2F8, SLC30A7, RALGAPB, MAP4K4, TUBB, AGO2, PFDN5, TTBK2, HELLS, ACADM, PGLS, ATOX1, LTV1, CDCA8, GGA1, TSPAN5, PRC1, BNC2, MAP2K6, TXN, PIM3, PTGES3, COPS3, RAP1GDS1, NLRP3, RAB27B, CENPF, ZNF101, CCNA2, H1-2, PPT1, CENPU, EFCAB14, PCOLCE2, ZNF320, EZH2, CBX3, CXCL8, AGFG1, AKAP11, FRMD3, PIK3C3, LOX, NXF1, SLC18B1, EDN1, FBXO32, PTCH1, CLIP4, PDRG1, CAMK2N1, TUT7, NDE1, APOLD1, EXOC6, BST1, PAICS, TMA16, ADK, KLHL29, RRM1, CYS1, PMS1, CEP120, ZNF22, ATF2, MITD1, SERTAD4, SLC25A11, MEX3C, DCAF10, IDS, PMPCA, PTBP1, RBM3, ARHGAP1, ALYREF, TAX1BP1, CKS2, SH2B3, MYLK, NEIL3, POLE2, CBX4, CTTN, CDIPT, DCAF16, COBLL1, ZFPM2, CCDC47, N4BP2L2, FJX1, SPA17, TMPO, POLD1, TRIM8, CCT6A, CDC26, UQCC2, TPCN1, COTL1, PIAS1, SPSB1, CCNB1, AIP, FTO, EDEM3, KIFC1, KDM7A, NPC1, TIPIN, RPS11, COA6, ANAPC16, STEAP2, CCDC50, HSD17B2, NSL1, CYCS, OTUD1, FARSB, CCNI, PRR11, FASTKD1, C12orf57, YIPF6, KDSR, TGFBI, SMARCA2, SKIC3, KIF21A, POLR2A, GPALPP1, PDE2A, DOCK5, PHF13, PSAP, FGF2, TMEM39A, SPRED2, CENPH, WDR77, WDR89, ATP6V1C1, SUV39H2, PLAGL1, BCL10, PAFAH1B1, TRAM1L1, ADRB2, RIOK3, TXNRD3, CLEC2B, TMEM87B, RUNX1T1, ARHGAP18, PPA2, FAM8A1, EIF2B1, MTPAP, SPG11, LACC1, CENPE, PSRC1, GSN, FEM1B, BRD10, ADAMTS6, PCMTD1, LGALS8, MYH10, CTDSP1, TFAM, HMMR, GMNN, EIF3G, NEK2, UBXN7, NISCH, WDR35, TRIM73, EEA1, NDUFAF6, TUBB3, BCCIP, SCO1, ATP6V1G1, CTNNB1, GNPAT, WSB2, ANKRD36B, RETREG1, GNL3L, F8, RRP15, ZMYM5, FH, CLGN, FOXO3, PRORP, SOCS7, PPWD1, MIS12, NUP153, CKS1B, SNRPF, SLF2, RTL10, COX16, PLOD2, SEC22C, CASK, SNRPD1, MRPS25, ESYT2, HELZ, NLK, PTPRR, ZCCHC24, FZD3, NALF1, PIK3R2, MMP1, HIC1, FAM107B, FOXQ1, RAB7A, ZNF264, TOMM34, ENPP4, TUBD1, CHIC2, FAM219B, SOX7, TPX2, FGFR1, DIS3, SERPINE2, MAFB, CELF1, LYRM7, EEF2, SLC66A3, SNRPN, PHGDH, GPHN, SPIN3, THAP6, SMAP2, NFAT5, NEK7, GTF3C6, TJP2, RBFOX2, MASTL, SLC16A6, FBXL20, RHBDF1, CHRDL1, PTPRB, PLPP6, TRMT5, SGO2, OSTC, ZC3H13, VDAC1, FRMD6, PPIH, ADI1, SOAT1, ZKSCAN1, HSP90AA1, DDIT3, PA2G4, DIMT1, LRCH3, CDCA3, SLC7A11, ZNF862, MCUR1, PANK3, LGR4, TASOR, SF3A3, PIP4P1, CENPK, STC1, TSPAN13, HMGA2, GDI1, FMNL3, TMEM126A, DKK1, HACL1, SMS, SPICE1, IDI1, MPG, DBF4, LSM11, SELENOS, RAD51, KMT5B, PDP1, SLFN11, CEP76, CKAP2L, IRF2BPL, RBMS3, DBF4B, HDAC9, HOXA3, AVL9, USF3, SESN2, TYMS, SEC14L1, UBE2E2, CUL4A, EDEM1, PDE7B, SLC35E2B, CCL20, SH3KBP1, NDC80, KPNA5, ABTB3, TGFBR1, ETV5, MED28, HNRNPM, DUSP3, BNC1, MORC3, TMEM45A, PLCB4, SCAPER, DENND1B, RBBP6, DYSF, IFRD1, CENPW, PAXBP1, FAM43A, GOLM1, ME2, CDC42EP4, SDHA, LRRC34, MALL, UBE2G1, HSPA4, SMIM15, FASTKD3, TRIP13, TRIM55, PDCD6IP, MPP4, MCMBP, EIF2S3, DMAC2L, ISCA1, ATP5F1B, TNFAIP2, COL6A2, ERAP1, PFAS, PSMD2, TRMT112, MFN1, GINS2, ALDH3A2, FAM89B, KYAT3, CTSO, NOL9, FEZ1, TSPAN14, TWF1, SPINT2, CLCN7, UBE2L6, SEC61A1, BTBD19, NPAS2, POLG2, OSBPL1A, FLRT2, SELENOI, KIF20A, TNNT1, EIF3J, YPEL2, TCP1, TFCP2, PRDM1, PPARA, COLEC12, ATAD2, NFATC2IP, GNL2, OSBPL6, PSD3, TTC3, ZNF91, ZNF738, PRKACB, RRM2B, METRNL, MTFR2, SLC1A4, IPO7, YPEL5, PAK1IP1, MRPL42, TWSG1, ATP6V1F, DHX9, ZCCHC7, SDHAF3, YBX1, FBN2, CCT7, SF3B3, AP4B1, KIF18A, RBM17

Column: pone.0046609.s003.xls-annotated_features-EMT; pone.0046609.s003.xls-all_features-EMT
Genes (24): RGS2, IGFBP4, COL1A1, FN1, FGF2, TFPI2, SNAI2, CDH2, ZEB2, GNG11, AHNAK, SPP1, CTNNB1, SPARC, CTNND1, CAMK2N1, SERPINE1, VIM, COL5A2, TIMP1, FGF1, TMEFF1, DSP, TSPAN13

Column: pone.0046609.s003.xls-annotated_features-RES; pone.0046609.s003.xls-all_features-RES
Genes (10): XIAP, HSPA1A, RRM1, TUBB3, TYMS, BIRC5, ASNS, BLMH, ERCC1, DHFR
